Paper: PMC7063778
Source: Rummagene, which extracts columns of genes from supplementary tables. Genes are given as human symbols even where the study used another organism, and not in the table's order.

Column: 40478_2020_906_MOESM2_ESM.xlsx-Primary_tumour-SYMBOL
Caption: of chromosome 5 and 9, which were shared between all three tumours (Suppl. Fig. **1**)  Additional file 2. Supplemental Table 1
Genes (23): NRG1, STK31, FERMT1, OR5A1, HIVEP2, CDC42BPB, SIX4, NF1, CDKN2C, ACACB, SRGN, NPY1R, ZNF208, ADAMTS16, AQP7, FCGR3A, SMG9, CD1C, KRT2, PIGP, WWC3, ITFG2, TPD52L3

Column: 40478_2020_906_MOESM2_ESM.xlsx-Primary_tumour-Gene; 40478_2020_906_MOESM2_ESM.xlsx-Primary_tumour-HGNC_ID
Caption: of chromosome 5 and 9, which were shared between all three tumours (Suppl. Fig. **1**)  Additional file 2. Supplemental Table 1
Genes (24): ITFG2, SRGN, AQP7, QARS1, HIVEP2, ACACB, TPD52L3, SMG9, ADAMTS16, CDC42BPB, NPY1R, FCGR3A, WWC3, CDKN2C, KRT2, FERMT1, ZNF208, NF1, STK31, OR5A1, CD1C, SIX4, NRG1, PIGP

Column: 40478_2020_906_MOESM2_ESM.xlsx-Recurrent_tumour-SYMBOL; 40478_2020_906_MOESM2_ESM.xlsx-Recurrent_tumour-Gene; 40478_2020_906_MOESM2_ESM.xlsx-Recurrent_tumour-HGNC_ID
Caption: of chromosome 5 and 9, which were shared between all three tumours (Suppl. Fig. **1**)  Additional file 2. Supplemental Table 1
Genes (14): ITFG2, SRGN, SMG9, ANO8, AFF4, ZNF587, MT1HL1, HIVEP2, ITGB1BP1, ACACB, NPY1R, FAT1, DSG4, TPD52L3

Column: 40478_2020_906_MOESM2_ESM.xlsx-Metastasis-SYMBOL
Caption: of chromosome 5 and 9, which were shared between all three tumours (Suppl. Fig. **1**)  Additional file 2. Supplemental Table 1
Genes (116): ANKRD12, GJC1, EFCAB7, HIVEP2, PARD3, ADCY10, DNTT, CEP126, ANXA5, DHX57, TRIT1, RTL9, KLHDC4, ATG2B, CRY1, GRK7, PLSCR1, PIAS2, PFKFB3, PNMA8A, PRKRIP1, CEP78, DUSP12, OR11H4, CACNA1B, FGL1, DIABLO, DPH3, GJA1, MFAP5, LRP5, DAAM1, SLC26A5, KMT2D, FNDC3B, LGALS14, MYCBP2, TPD52L3, MX1, CIMIP7, FZD10, OR5M10, SMG5, MED18, TLR5, SPTAN1, RTN4RL1, LAPTM4A, ARHGAP20, ERCC6L, KAT14, TSPYL4, USP33, MYO3B, CGN, INPP1, SCN2A, KMT2C, CUL3, FAM135B, RFX2, PCDHAC2, BCDIN3D, KREMEN1, STXBP1, PYHIN1, JMJD1C, FERRY3, TOP3A, SKAP2, SMC3, P3H2, TTC17, SYNE2, RFC1, LRRFIP1, MUC7, ENKUR, PABPC1, COX7A2, TAF1, TSEN15, INO80B, VEGFC, TPR, GREB1L, C1orf115, ACAP1, PDSS2, OR52L1, MTHFD1L, NBAS, MAP3K19, ZNF880, TTN, RNF168, TAS2R4, LSM14B, AGAP1, DNAH6, UMODL1, TPGS2, LMX1A, KNG1, SMPDL3A, WDR11, RPS24, NCAPG, CAB39, MERTK, RIGI, FAM171A1, DDX54, NPRL3, TBC1D20, GIMAP8

Column: 40478_2020_906_MOESM2_ESM.xlsx-Metastasis-Gene; 40478_2020_906_MOESM2_ESM.xlsx-Metastasis-HGNC_ID
Caption: of chromosome 5 and 9, which were shared between all three tumours (Suppl. Fig. **1**)  Additional file 2. Supplemental Table 1
Genes (117): MX1, TPGS2, FGL1, ACAP1, MYCBP2, FNDC3B, KNG1, DAAM1, FAM171A1, TRIT1, DNAH6, RFX2, STXBP1, PIAS2, GJC1, QARS1, DDX54, MERTK, SCN2A, LMX1A, TSPYL4, RTL9, INPP1, ADCY10, TBC1D20, DHX57, FAM135B, ANKRD12, TPR, TAF1, CGN, SKAP2, PARD3, TOP3A, PFKFB3, DUSP12, NPRL3, LRRFIP1, RTN4RL1, CACNA1B, OR5M10, PDSS2, JMJD1C, KREMEN1, PABPC1, COX7A2, LSM14B, TSEN15, C1orf115, DPH3, SMPDL3A, MUC7, INO80B, KAT14, CRY1, LRP5, CEP78, AGAP1, ZNF880, GJA1, SMC3, TAS2R4, ERCC6L, MTHFD1L, OR11H4, GREB1L, BCDIN3D, ENKUR, KMT2D, KLHDC4, FZD10, MYO3B, FERRY3, HIVEP2, SPTAN1, DNTT, UMODL1, WDR11, LAPTM4A, CEP126, ARHGAP20, ATG2B, USP33, VEGFC, TPD52L3, EFCAB7, PLSCR1, RNF168, GRK7, KMT2C, SLC26A5, RPS24, TLR5, NCAPG, RFC1, MFAP5, PNMA8A, LGALS14, SMG5, PRKRIP1, CIMIP7, TTN, MAP3K19, TTC17, NBAS, PYHIN1, PCDHAC2, DIABLO, ANXA5, MED18, P3H2, CUL3, GIMAP8, CAB39, RIGI, SYNE2, OR52L1
